Paper: PMC12073245
Gene lists read by software from the paper's tables and supplementary files (Rummagene). Names were converted to human gene symbols, whatever the organism studied; row order is not kept.

Column: molecules-30-02000.nxml-Table_1-Unnamed_2
Genes (8): C7, C2, C12orf57, C5, C4A, C3, C6, C9
